Gene lists read by software from the paper's tables and supplementary files (Rummagene). Names were converted to human gene symbols, whatever the organism studied; row order is not kept.

Genes (100): CUX1, MAFB, RARA, ZFHX3, CEBPE, MLXIP, ZNF366, USF1, HSF4, ZBTB7B, ARID3A, PAX8, MXI1, ATF3, LITAF, ZBTB12, RARG, MXD4, ZNF613, ETS2, SOX15, VDR, ZNF341, FOSL2, RFX2, ESRRA, SMAD1, ZNF746, LTF, SNAI1, ZNF565, KLF4, ATF5, ZFPM2, STAT5B, AFF2, NR1H3, TFB1M, BATF3, TFE3, BNC2, ZNF274, ETV6, THRB, FOXO4, PPARD, RBCK1, GPBP1, BCL6, IRF1, THAP6, SPI1, ZBTB37, PPARG, TSC22D3, GATA1, TFEC, ZNF276, ID1, MYRF, ZNF467, CREM, STAT3, ERG, PLEK, MXD1, HMGB2, NFIA, GLI1, CAPN15, ZFP36, MYRFL, PBX4, MAFF, MAX, STAT5A, JUN, NFE2L2, E2F2, STAT2, CSRNP3, DDIT3, ZNF592, JUNB, E2F3, HLX, GLMP, ZNF385A, ZNF674, ETV5, MNT, RXRA, REPIN1, TCF7L2, NFE2, MEIS1, PLSCR2, KLF15, MAFG, HOMEZ
Column: Table5.xlsx-turquoise-Unnamed_1
Caption: Click here for additional data file

Genes (11): RORA, MSC, FOS, RUNX3, ZNF683, HOPX, TBX21, GFI1, BHLHE40, EOMES, TAL1
Column: Table5.xlsx-purple-Unnamed_1
Caption: Click here for additional data file

Genes (149): ZNF623, ZFP36L2, ZNF235, RUNX2, ZNF395, MAF, MEF2D, TCF7, ZNF2, NFE2L3, NR1D1, ZNF3, EGR3, SOX13, ZBTB4, HIC2, ZNF197, ZNF283, MYEF2, LEF1, EGR1, ZNF184, SOX4, TSC22D1, ZNF831, ZNF311, ZNF10, ZNF608, RFX5, THAP12, ZBTB14, PHTF1, RARB, ZBTB25, ZNF473, TOX, ZBTB46, SMAD9, HMGA1, TOX2, PAX5, ZNF180, ZSCAN12, TULP4, ZNF420, RFX7, ZFP1, ESR1, FOXK1, ZNF286A, SMAD3, ZNF146, NEUROG2, PLAGL1, TUB, TFCP2, ZNF280B, ZNF789, SETBP1, PMS1, CASZ1, ZNF774, TFDP1, ZBTB16, TCF3, ZBTB2, ZNF555, ZNF512, CDIP1, MBD4, ZBTB5, FOXP3, NFIX, ZNF827, APOL3, EBF4, GTF2I, HMGB1, TRERF1, FOXN3, ZNF689, ZNF362, GATA3, RFX3, ZBTB18, NR6A1, ZNF502, ZNF621, SPIB, ZNF398, SREBF2, DZIP1, TP53, ZNF397, THRA, ZNF862, ZNF140, GRHL1, ZNF367, ETS1, CREBZF, ZNF331, PATZ1, ZHX3, ZNF572, PBX1, STAT1, ZBTB1, ZNF316, ZSCAN31, ZNF527, ZNF652, CARF, ZNF512B, HLF, KLF8, ZBTB24, HMG20A, THAP9, BCL11B, MYB, SMARCA1, EBF1, ZSCAN26, E2F6, SP4, ZC2HC1A, MGA, ZFP62, ZNF711, NFRKB, BACH2, MYBL1, ZNF667, SATB1, ZNF566, NFATC2, ZNF345, KLF12, IKZF4, FOXO1, HMGXB4, PRDM16, TCF4, ZNF496, PURA, NSD2, ZBTB38, MTA3
Column: Table5.xlsx-blue-Unnamed_1
Caption: Click here for additional data file

Genes (65): ZFPM1, TULP3, ZNF777, ZNF174, POU2F2, HES4, ZNF438, GATA2, HINFP, SLC2A4RG, HMGB3, ZNF70, FOXP4, ZNF581, ZBTB32, ID3, SPDEF, LYL1, SMAD7, ZNF672, SOX5, TFAP4, KLF16, ZSCAN16, TP73, BATF, HHEX, TEF, ZNF45, ZNF414, TULP2, NR4A1, ZNF48, ZXDC, MTA2, DBP, CSDC2, THAP8, BHLHE41, RELB, HES1, TEAD3, CREB3L1, NR2F6, ZNF688, KLF1, HIC1, ZNF296, ZNF219, ZNF628, RORC, ZNF575, ZNF358, NFATC1, ZHX2, ZNF202, ZNF263, ZKSCAN7, ZMIZ2, TFEB, MEF2B, ZNF786, RXRB, NFYC, TEAD2
Column: Table5.xlsx-brown-Unnamed_1
Caption: Click here for additional data file

Genes (42): SPI1, IL1B, MMP25, JAK2, PKM, MYD88, ORM1, ALDOA, SOCS3, GAPDH, IL18, FN1, CTSD, TLR4, HSP90AA1, TYROBP, MAPK14, RAC1, STAT3, RAB5C, LAMP1, MMP9, BECN1, CASP3, VWF, CD44, GRB2, STOM, IL10, WAS, CD68, LAMTOR2, LAMP2, MAPK1, SOD2, ANXA5, BCL2L1, TLR2, CYBA, PTPN6, RETN, PSEN1
Column: fgene-12-753839.nxml--Module
Caption: potential biomarkers and candidate disease genes in the etiology and the diagnostics of BRD (**Table 2**)  List of the hub–hub genes of the nonpreserved and biologically BRD-related modules that were identified by module preservation analysisYellowC5AR1IL1BUBA52PTAFRIL15GRB2CD68PLEKSOCS3NFKBIAMYD88ANXA1FCARCYTH4CRKLHECW2RAF1IL18RAPGADD45BFASCNR2CCR1HCAR3SNX18SGK1IFNAR2VNN2DDIT3WDFY3IFNGR2PPP2R5ASELLKDM4BNCF1LOC407171ARRDC4TARM1VASPSLC2A3BST1MCL1NFAM1TNIP1GADD45ANUDT3MEFVMXD1LONRF3KDM6BICAM3TCN1

Genes (48): TIA1, TLR3, POGZ, ZBTB43, RERE, LCP2, UPB1, ABI2, PDPR, TNRC6A, FBXL20, PHF8, FBXO21, TWF1, CDC7, STAT5A, MAU2, UBP1, CRAMP1, NAA16, TSC1, RAB11FIP4, TAF1, PIK3CD, CD2, UNKL, SLC37A3, FBXO4, FMR1, CD6, SMC5, JAK3, SETDB1, TNF, RAB11FIP2, NR2C2, ZC3H11A, LCK, ITK, IKBKE, PLCG1, ARIH2, VAMP5, CHD3, RIC1, TNFRSF10D, CAMSAP1, RBSN
Column: fgene-12-753839.nxml--Unnamed_3

Genes (48): ANXA5, LAMP2, LAMP1, TNFRSF1B, CCR2, GM2A, RAP1B, ACTR2, CD59, PSAP, CTSB, IFNAR1, TLR4, ATP6V1A, CAPN2, RAB18, ARF1, ATF6, CST3, RAB1A, BECN1, SHISA5, CAPZA1, APLP2, STOM, KTN1, CTSC, PSEN1, RAB5A, VPS35, FTL, LYZ, RAB6A, MGST1, CD163, SPTLC1, PRCP, ACTR1A, C3, MOSPD2, TLR7, CAT, CSF2RB, ATG7, PECAM1, CD86, GAA, NPC2
Column: fgene-12-753839.nxml--Modules

Genes (27): CDC50A, SOS2, WAC, PI4K2B, TAB2, SMURF2, TSPAN13, SGK3, PTEN, UBE2R2, RNF217, SERPINE2, GSK3B, TSPAN33, ROCK1, SNX27, STAG2, HECTD1, SNX13, PIP5K1B, ADAM10, KLHL11, YES1, PDP1, PIK3CA, MGAT4A, WAPL
Column: fgene-12-753839.nxml--Unnamed_1

Genes (47): UBA7, PML, EIF2AK2, IFIH1, ZNFX1, USP18, SAMD9, IFIT5, OAS2, IFI6, PARP9, PARP12, IFI44L, GBP4, RIGI, HERC5, TRIM21, CD53, TRIM25, STAT2, DHX58, IFI35, IRF9, IRF7, IFI44, DTX3L, HERC6, GBP7, IFITM3, XAF1, PARP14, UBE2L6, MX1, MX2, FOXS1, RTP4, ZBP1, CGAS, ISG15, ISG20, STAT1, CHMP5, ADGRG3, RSAD2, ADAR, CMPK2, RNASEL
Column: fgene-12-753839.nxml--Unnamed_2

Genes (19): PRF1, NCR1, TMEM63A, CCR5, RUNX3, CCR8, IL2RB, S1PR5, GZMB, TRPM2, IL12RB2, NKG7, GZMH, CCL5, CX3CR1, ITGAL, KLRK1, PDCD1, GZMA
Column: fgene-12-753839.nxml--Unnamed_4

Genes (50): ICAM3, TARM1, TCN1, CCR1, PLEK, MXD1, IFNGR2, SNX18, MEFV, PTAFR, IFNAR2, UBA52, TNIP1, FAS, MYD88, VNN2, SLC2A3, IL1B, FCAR, HCAR3, KDM6B, IL18RAP, PPP2R5A, CD68, IL15, DDIT3, SGK1, WDFY3, KDM4B, LONRF3, SELL, NFKBIA, BST1, ARRDC4, MCL1, RAF1, VASP, CYTH4, GADD45A, GRB2, NFAM1, NCF1, CRKL, SOCS3, CNR2, NUDT3, ANXA1, GADD45B, HECW2, C5AR1
Column: fgene-12-753839.nxml--Unnamed_5

Genes (17): ZBTB46, ZBTB25, PBX1, RORC, MBD4, TGIF2, HINFP, GTF2I, ZNF48, ZSCAN2, DNAJC1, EGR3, DBP, MAF, ZBTB1, PATZ1, SOX13
Column: Table12.xlsx-darkred-Unnamed_1
Caption: Click here for additional data file

Genes (15): RLF, TAX1BP1, HIVEP3, AHCTF1, MTF1, PIAS1, MYNN, MNT, CREBRF, STAT3, HBP1, ELF1, FOSL2, MGA, IKZF5
Column: Table12.xlsx-grey60-Unnamed_1
Caption: Click here for additional data file

Genes (5): NFE2L2, RARG, PKNOX1, BACH1, LRRFIP1
Column: Table12.xlsx-lightgreen-Unnamed_1
Caption: Click here for additional data file

Genes (59): ZNF217, NFIX, CLOCK, HIVEP2, ATF7, MAFG, ELK3, THAP2, BCL11B, ZBTB11, TFAM, ZBTB5, GATAD2B, RUNX1, ZNF512, ETS1, FOXJ2, ZBTB44, FOXP4, ZNF317, FOXO3, TET2, FOXJ3, NR1D2, IKZF2, ZNF449, AFF4, ZNF516, ZNF24, DST, ARID2, ARNT, MIER1, ERG, IKZF3, NKRF, FOXK2, FOXO1, ATF2, ZNF654, HLF, ZFP36L1, CREB1, NFATC3, ESR1, FOXN3, ARID4B, PURB, ZKSCAN1, TCF7, TOX, TUB, RFX3, ZBTB2, SP1, GATAD1, ZBTB10, ZNF609, PPARA
Column: Table12.xlsx-magenta-Unnamed_1
Caption: Click here for additional data file

Genes (24): BBX, KLF12, TRPS1, ZMAT3, GCFC2, KMT2C, ZNF316, FOXK1, KLF8, ZBTB41, AFF1, RORA, ZNF292, PRDM2, AKNA, POU2F1, JARID2, HMBOX1, USF3, NFATC2, KMT2D, TAL1, REL, PRDM10
Column: Table12.xlsx-midnightblue-Unnamed_1
Caption: Click here for additional data file

Genes (18): ZC2HC1A, TSC22D1, ZNF358, CSRNP3, ZNF35, SMAD7, ZNF420, HMGB1, HMGB3, NPAS2, ZNF395, ZFPM2, ZNF438, ETV2, ZNF362, SMAD2, THAP9, ZNF140
Column: Table12.xlsx-pink-Unnamed_1
Caption: Click here for additional data file

Genes (22): ZNF202, ZNF274, ZNF786, TEAD2, MEIS1, ZNF572, LYL1, SPDEF, TBX21, ZNF467, MEF2B, ZNF414, THAP6, BATF, TULP3, ZBTB32, EBF1, GATA1, ZNF263, MTA3, POU2F2, MYRFL
Column: Table12.xlsx-black-Unnamed_1
Caption: Click here for additional data file

Genes (37): ATF6, PPARG, MAFB, SP3, ZBTB3, KLF9, PBRM1, LRRFIP2, ZNF180, ZNF629, HES1, ZNF197, ETV3, RFX2, ZBTB38, ZNF174, ZFHX3, CUX1, ZNF385A, ID2, ETV5, BATF3, ZSCAN20, KLF4, MEF2A, CREBL2, BAZ2B, ZNF366, TEF, RBPJ, RXRA, CARF, ZNF614, TFEC, ZNF235, ZNF496, PAX8
Column: Table12.xlsx-blue-Unnamed_1
Caption: Click here for additional data file

Genes (39): ZSCAN26, MEF2C, GTF2IRD2, ZNF502, CENPT, FOXM1, IRF8, ZNF770, DZIP1, NFIA, PRDM1, THAP12, SNAI1, CREB3L2, CENPA, CENPS, MXD3, NSD2, XBP1, TCF4, ZNF280B, BCLAF1, GATA2, WDHD1, SMAD1, SMAD5, FOXP3, E2F2, GTF2IRD1, IRF4, ARID3A, BHLHA15, E2F8, GABPA, MIS18BP1, MYBL2, TFAP4, ZNF436, THRB
Column: Table12.xlsx-brown-Unnamed_1
Caption: Click here for additional data file

Genes (6): ZNF45, SOX5, NFYC, HMG20A, TFEB, KLF5
Column: Table12.xlsx-cyan-Unnamed_1
Caption: Click here for additional data file

Genes (6): MTA2, HHEX, RXRB, ZNF575, ZHX2, ZNF296
Column: Table12.xlsx-darkgrey-Unnamed_1
Caption: Click here for additional data file

Genes (7): KLF15, NR1H3, NR4A1, PLAGL2, MITF, FOS, REPIN1
Column: Table12.xlsx-darkolivegreen-Unnamed_1
Caption: Click here for additional data file

Genes (6): HMGA1, ZNF70, NR2F6, ZNF608, THRA, TEAD3
Column: Table12.xlsx-darkorange-Unnamed_1
Caption: Click here for additional data file

Genes (6): ZNF621, GLMP, ZBTB22, ZNF674, ZNF789, ZNF367
Column: Table12.xlsx-darkturquoise-Unnamed_1
Caption: Click here for additional data file

Genes (18): TP53, CDIP1, ZSCAN16, ZSCAN31, PHTF1, MAFF, MYC, TADA2A, ZNF688, LYAR, SPIB, HIF1A, ZNF672, YBX3, CCDC124, PHB1, SNAI3, TULP4
Column: Table12.xlsx-green-Unnamed_1
Caption: Click here for additional data file

Genes (18): TSC22D1, ZFX, ZFP1, ARID4A, CBFB, ZNF322, ZNF207, MIER3, AHR, THAP5, ZHX3, JUN, HMGXB4, ZNF148, TMF1, FOXN2, ZFP64, ZNF518A
Column: Table12.xlsx-greenyellow-Unnamed_1
Caption: Click here for additional data file

Genes (5): ZNF184, ZNF16, ZHX1, ZNF248, ZNF432
Column: Table12.xlsx-orange-Unnamed_1
Caption: Click here for additional data file

Genes (7): ZNF570, E2F7, ZNF777, PURA, ZNF677, ZNF689, ZFP64
Column: Table12.xlsx-paleturquoise-Unnamed_1
Caption: Click here for additional data file

Genes (25): ZNF710, PARP12, STAT1, LTF, HIVEP1, ZNF628, FOXS1, BATF2, IRF9, ZNF473, ZNF613, VDR, ZNFX1, ESRRA, E2F3, ID1, ZNF592, IRF7, THYN1, RBCK1, E2F6, PLSCR2, ZNF341, STAT2, HES4
Column: Table12.xlsx-purple-Unnamed_1
Caption: Click here for additional data file

Genes (55): ZNF239, MYBL1, PRDM16, ZBTB39, PROX1, ZBTB14, SREBF1, SP4, STAT5A, NFRKB, ZBTB26, ZNF827, ZNF445, LCORL, HSF4, RFX7, NFAT5, RUNX2, SETDB2, SOX4, ZKSCAN8, LCOR, TP73, ZBTB40, ZBTB4, SETDB1, ZNF236, ZBTB16, RERE, ZBTB24, ZNF774, NFE2L3, NR2C2, ZNF12, ZNF75A, RCOR1, ZNF219, ZNF581, UBP1, ARID5B, BAZ2A, ZNF331, CASZ1, PBX4, PRDM15, RCOR3, ZBTB43, TFDP2, ZBTB7A, TFCP2, ZFP2, SMAD3, NR4A2, CSRNP2, ELF4
Column: Table12.xlsx-red-Unnamed_1
Caption: Click here for additional data file

Genes (26): ZNF398, KLF16, ZNF683, TOX2, ZNF831, POU6F1, TRERF1, GFI1, ZMIZ1, EBF4, NCOR2, BHLHE40, RUNX3, ZNF277, ZNF746, MSC, ZEB2, MEF2D, PAX5, ZBTB42, ZNF771, ZBTB7B, RFX5, TFDP1, ZSCAN12, HOPX
Column: Table12.xlsx-salmon-Unnamed_1
Caption: Click here for additional data file

Genes (7): NR1D1, ZNF512B, LEF1, ZNF623, ZNF711, ZNF286A, SATB1
Column: Table12.xlsx-sienna3-Unnamed_1
Caption: Click here for additional data file

Genes (10): NFATC1, ZNF667, ZNF283, CSDC2, TCF7L2, GLI1, ZNF397, RELB, SMAD9, NFKB2
Column: Table12.xlsx-tan-Unnamed_1
Caption: Click here for additional data file

Genes (50): ZNF276, PMS1, ZNF653, MZF1, ZNF3, ZNF500, ZNF311, PROX2, ZNF177, CARHSP1, ZBTB18, ZFP28, SNAPC4, TCF3, ZNF692, ZGPAT, SMARCA1, THAP3, ZNF576, ZXDC, CIZ1, ZKSCAN7, CREBZF, ZNF444, ZMIZ2, ZBTB12, RARB, ZFP62, ZNF318, ELF3, STAT5B, IRF3, FOSB, TULP2, TFB1M, SLC2A4RG, GZF1, RFXANK, GATA3, MIER2, ZBTB48, FOXO4, ZNF75D, ZNF787, PAXBP1, ZNF555, ZFPM1, CREB3L1, CAMTA2, THAP8
Column: Table12.xlsx-turquoise-Unnamed_1
Caption: Click here for additional data file

Genes (12): ZNF507, ZBTB21, GABPB2, MYEF2, ZNF146, ZNF652, KLF7, EOMES, HIC2, IKZF4, ZSCAN29, IKZF1
Column: Table12.xlsx-violet-Unnamed_1
Caption: Click here for additional data file

Genes (39): ZNF133, MXD1, NFE2, PIAS3, EPAS1, NR3C1, GFI1B, KLF11, ETS2, MAX, ATF4, ZFP36, DDIT3, ETV6, GPBP1, TFE3, RARA, BCL6, HLX, ZBTB37, ATF3, JDP2, USF1, SOX15, IRF1, JUNB, TSC22D3, CREM, MLXIP, CEBPE, AFF2, MXD4, PLEK, ZFP36L2, BACH2, SPI1, LITAF, PPARD, MYRF
Column: Table12.xlsx-yellow-Unnamed_1
Caption: Click here for additional data file

Genes (1284): PSEN1, SRGN, DGKG, BBC3, GSDMD, IDH1, VDAC1, UBE2B, TMBIM6, GADD45A, TPCN2, GRN, PGA5, SDS, GAPDH, WSB1, G6PD, MICU3, GHDC, CORO7, OBSL1, TSPAN2, MN1, GPC3, PLOD3, SLC35A5, TMEM217, PRPSAP1, KHNYN, STK11, CD9, CHMP3, SULT1A1, MYO1F, DLGAP1, PLEKHO2, TMEM141, CHMP5, RXRA, C1RL, DDX41, HYAL1, CEBPD, BATF3, CFP, GPR160, CYP2J2, PLAU, RAB5IF, KCTD21, ATP6V1C1, VDR, MIDN, FILIP1, ZFYVE9, TP53RK, PDXK, RARA, RAB13, CYB5R1, LGALS3BP, STAU1, DNAJB12, HGS, AMPD3, TNK1, SCARB2, PLEKHB2, MSRA, WBP2, TNIP2, SUSD3, FCHSD1, CD300LG, SERINC2, BNIP3, MXI1, YPEL1, B4GALT1, STOM, MGAM, HTRA1, NOD1, MYO9B, VIM, BTRC, LGALS3, SIGLEC8, CDC42EP3, FCER1G, C8G, XKR8, BST1, IL18BP, NBEAL2, OAZ2, OSTM1, CDH23, UBE2Q2, NCLN, FCN1, NINJ2, GNA11, LPCAT2, PLAUR, SPATA6L, EMC3, ATF3, GLOD4, UGP2, SNX24, ASRGL1, NT5C3A, GRB10, XPO6, MTHFD2L, NCF2, TFB1M, ZFHX3, CIPC, DCBLD1, SPPL3, PI4K2A, GPR108, FBXW8, ZNF276, COA1, IL10RB, AGK, VSTM1, SMIM3, TEX2, LZTS2, RAB5C, PKHD1L1, NRG1, CCNJL, SPMIP6, PARD3, DCTN5, SESTD1, ATP6V1B2, NAIP, ACVR1, RGL1, IL17RD, WDFY3, IL1R2, GRINA, SIPA1, RNF130, GNG10, CNDP2, SLC25A33, SELL, CERS2, TMEM33, AUH, GRB2, DCAF12, ACER3, TGM1, CLEC1A, LMTK1, FOSL2, ZDHHC2, CSF2RB, ACTRT3, IFITM3, MAPKAPK3, KCNT1, WHRN, SPSB2, RMND5B, DHX34, STXBP3, PYCARD, LRRC36, PGD, IL1RN, PICALM, UBE2L6, IL17RC, KAT8, PLIN2, PARP3, MLN, SH3PXD2B, RASGRP4, GLI1, LAMTOR1, SLC66A2, STEAP1, FHIP1B, ELL, HCLS1, TMEM87A, CREG1, SEMA4A, SLC2A9, UPP1, CDK11B, TSPAN32, FGD6, VPS37B, ACSL6, B4GALT4, HSPA12B, TMEM127, DEDD2, GLYCTK, INTS3, P2RX1, NUPR1, CNOT11, WLS, ANXA4, ACVR2B, SLC25A37, SLC37A1, TGFA, ABRAXAS2, FCAR, FAM20A, HEPACAM2, ENPP5, OPTN, CD101, NEK6, DGAT2, AVPI1, GSN, CDKN2B, FES, SCFD2, MYRF, HLX, STRIP2, IL10, KLC4, NCF4, IL1B, ANKRD37, TAPT1, PTPA, CD164, C2CD2L, PTPN1, PLCD1, TCTN3, SORL1, NFIA, MAP2K2, ALOX5AP, BCAS4, TSKS, SLC26A6, MYBPH, CCPG1, CFAP126, UBE2L3, TMUB2, CRISPLD2, JMJD7, ASXL1, PTPN5, EHD1, SYS1, MAP1B, DDB2, UBALD2, IL27, MYD88, SPTB, S100A12, PAK1, PGK1, STX2, ABHD12, FAS, IER3IP1, VTI1B, NUMB, GYG1, SEC62, SMPD1, MAPK14, PFKFB3, MNT, STARD3, PAM, TMEM150B, DDX5, SLC25A10, CC2D2A, NLRX1, ETS2, GNAL, CEBPB, CTSF, CCNDBP1, RNASEK, JAGN1, RAF1, CPNE2, IL15RA, MAK, ITPKC, ADGRE3, ECM1, IL17REL, UNC13D, LAPTM4B, TIAM2, MOSPD1, SLC13A3, PLXNB3, PCMT1, SENP2, RBPMS, FGFRL1, EREG, ATP6V0E1, SKAP2, DRAM1, UBXN8, CTSH, GPC1, PTPN2, VASP, RASGEF1B, SIRAL1, EFHD1, ABHD12B, DCSTAMP, GCA, TPMT, SQOR, GALNS, MAPK13, PBX4, PI4KA, ATP6AP1, GTF2B, RPS6KA1, TBXAS1, ITPRIP, IL12B, RNF144B, ALPK1, E2F3, PPP1R11, VLDLR, LAMTOR5, ATP1B3, GP5, HEBP1, UBL5, NDUFV3, GATM, NEK5, CHI3L1, RYR1, KCNK7, SAPCD1, SIAH1, STK40, ZNF592, SCYL1, MAPK1, KAT2B, TMEM50A, P4HA1, MXD1, GPCPD1, STARD9, TMEM59, HOMEZ, LACTB, RAP1GAP, ATP6V1E1, RNASE1, SLC16A5, JUNB, MLXIP, MIMS2, FAM20C, SYCP1, MAP1LC3A, SLC45A4, SPIDR, KRCC1, TRAFD1, CXCR2, ORM1, LAMC1, DENND5A, STX4, ALOX12, KLHL8, FOXRED1, SLC6A9, CD244, MVP, ITSN1, LRATD2, ANXA1, STK11IP, HM13, CYSTM1, E2F2, GIT2, AP1S2, ATG16L1, CASP1, IFNGR2, PADI3, EGLN2, MAP3K20, ERG, S100A8, FGD3, ALDH3B1, PADI4, WIPI1, TSGA10, RNF10, SLC39A8, DNASE1L1, CD14, CPEB4, UBE2D1, RAB24, ELMO2, SAMD9, ACAA1, TGFBI, H3-3B, SLC31A2, NECTIN2, TBC1D10B, TMEM167A, MKRN1, TMEM259, KCNK17, GLT1D1, ITGA2, RAB20, FLII, CYBA, SLC49A4, SLC6A6, FKBP11, HSF4, ZNF341, CYRIA, GPAT4, EML2, PSTPIP2, PPP1R15A, CDKN2D, SNTA1, SESN2, HOGA1, PROK2, ENO1, ADAP1, OS9, NDRG1, ABHD5, EZH1, FAM89A, MKNK1, SLCO4C1, SLC8B1, SERPINB4, GGT1, MEFV, MACROD1, SARS1, IL3RA, AMDHD2, BASP1, DEAF1, TUT7, TMBIM1, PIGH, NSMCE1, TFPT, USP4, TXNDC9, EYA3, STX17, IGSF10, SDCBP, RHOQ, LRRC28, GMFG, GNAI2, ARL11, ZNF839, CLU, TREML2, CAPZA2, CCL16, MPP1, DUSP1, OSM, PRODH, WWC3, RAC1, ARHGEF5, MMP8, ESRRA, GPR27, SCPEP1, ACADVL, NECAP2, PDK4, MPV17L, SIRT6, FCGR1A, TMEM198, SRPK3, DOCK5, IL1R1, IRAK4, WDR45, YIPF4, EFHD2, TBC1D14, MAX, SCARB1, FIP1L1, TOM1, FLOT2, PTPRR, ITGB7, RHOG, WTAP, IL23A, IL17RA, RP2, FAM8A1, RAB32, TNS2, UBE2W, KLF4, PATL1, SEMA7A, GPX3, CARD9, GDI1, FRMD4A, GAB2, SIRPB2, CLEC4E, PPARD, SOCS6, PPM1F, AREG, PRDX5, NDEL1, ANKS1A, SORT1, ADIPOR1, F11R, FBXL5, RNASET2, GLIPR2, CAPG, POLB, MRPL33, TACC3, CALD1, KIAA1191, FLOT1, KLHDC8B, TMEM120A, RIPK1, SLCO4A1, PPIL2, SELPLG, FEM1C, MAP3K3, ADGRE5, ATG16L2, PHLDB3, TNFSF13B, PLEK, CPNE9, ARL14EP, UBTD1, PIGB, RAB1B, ATP5PB, MMP25, PSTPIP1, MAP1LC3B, ACRBP, AK4, RIOK3, SGSH, CATIP, CLCN7, IFNGR1, SHROOM4, DACH1, ITGA2B, ARG2, BIN3, NCF1, TXNDC17, HP, CYTH4, BCL6, COLGALT1, BOLA2B, ULK1, ACO1, C5AR1, ARHGAP30, SLAMF6, CA4, ANKRD2, CARD19, ATG3, COTL1, BMP2K, CD36, RNGTT, ATP6V0A1, PKD2, RBKS, SOD2, SYT4, CTSD, EEPD1, SLX1A, SLCO1B3, SMURF1, IL4R, FGR, MFGE8, FLT4, ECE1, USP35, MAOA, DBNL, PGS1, SIRPA, DAGLB, STEAP3, KCNK16, PAPSS1, TFE3, CCDC146, CAPN3, LRG1, MBP, TMEM219, PHOSPHO1, MAEA, THRB, RNF167, NIBAN1, CTSB, HIP1R, GNB2, GPBP1, SPHK1, SELE, RELT, LAT2, SRI, JAK2, LPIN2, ABCA3, CTDSP1, SIGLEC5, ARHGAP9, UBAP1, ADAMTS2, CD82, FSTL1, NAPRT, GPR84, LMTK2, ELMO3, TRIB1, TMEM164, TREM1, PNPLA2, RAB7B, DERA, BMX, RGS19, VPS41, ARF3, NFKBIZ, TIPE2, CDS2, PGLYRP4, KIAA0513, MOCS1, RPH3A, NOL3, MERTK, MSRB1, NLRP12, GPAT3, MCEMP1, BECN1, SCARF1, ALPL, FTL, CUX1, USB1, LTBR, RMDN2, SHFL, FMNL1, CCR1, LAMTOR2, CD24, ZDHHC4, CD163, TCF7L2, COL6A3, SLC7A7, DCTN4, CCDC191, CDK5R1, TYK2, BCL3, NXPE3, NLRC4, GBA1, DOCK4, SLC25A11, ACE2, VPS39, IL1RAP, ARAP1, OCIAD2, SLC2A13, OAZ1, NFE2, MS4A8, ARHGAP26, SLC6A2, MBOAT7, RELL1, WASHC1, ARID3A, SLC28A3, GP1BA, ABO, FBXL12, ARVCF, NECAP1, GABARAP, GNG7, SLC1A1, RALB, PIM1, RAB18, COP1, PDK3, PLSCR2, ARAP3, POFUT2, CISH, PIK3CD, LBP, VAV1, CHMP2A, DAGLA, RAB3IP, ADAP2, BRI3, AOC2, RAB3D, PC, SLC25A24, ALDOA, ARHGEF11, LITAF, ANKRD22, WDTC1, OLFM4, HCK, MARCHF3, HTATIP2, TNFSF14, SAT1, SPECC1, IKBKB, DNAI4, SAMSN1, CAPN1, MICAL1, SUSD6, APPL2, GPATCH3, UBL7, H2AJ, ADAM19, TNS3, MOCOS, BIN2, PLXNA2, CREM, ARHGAP12, TKT, CNP, ERMP1, SIRT7, TTLL12, PRAF2, TCN2, MSL1, LCP2, GALK1, XYLB, KCNK13, DENND3, BIK, HDAC4, SLC24A3, TMEM88, TCN1, TMCO6, RTN3, FBRS, RALGAPA2, CTBP2, TCIRG1, RIMBP3B, BRK1, ABCA6, IL18RAP, SOBP, KIAA0930, NPC1, SLC35F6, CASP4, MYRFL, DPYS, TALDO1, ZFAND2A, RIBC2, PLA2G4A, PLA2G4F, ACTR3, KCTD19, SFT2D1, UNC13A, TM6SF1, PPM1H, FGGY, DEF8, SH3GL1, PREX1, LDHB, NAGK, LY96, AMPD2, LAMTOR3, CNPPD1, CARS1, RAB11FIP5, IL18R1, VMP1, ZCCHC14, CCM2L, ANKRD33B, NAIF1, MAPKAPK2, NYX, DDX39A, PLEKHO1, WASHC3, PLEKHG3, HMGB2, GSS, UBE2D3, FBXW5, ETV6, CRYAB, ATP9A, MCTP2, KREMEN1, RNF217, KDM4A, APBA1, SGPP1, ATP6V0B, ETHE1, ZFPM2, ITGAX, OSBPL2, LDHA, STX6, GEMIN4, BNC2, SPATA6, CD55, SPI1, SLC13A5, CHST15, LRP10, TARS1, NHERF4, CAPN10, GK5, CLEC12A, PLGRKT, VNN2, RIDA, SEPTIN5, ELP2, CFB, DDX55, TSPO, ELOC, GLIPR1, PIGF, MOCS2, AP5B1, ADCY6, THEMIS2, BCL2L1, CFAP54, SLC25A19, PKM, FCGR2A, ENY2, SLC15A3, LAMP2, PPT1, TMCC1, ARRDC5, ATG2A, PPM1D, PAX8, H2AC6, IGF2R, SLC11A1, PLCB1, RNPEPL1, SNX3, PHF21A, IGHMBP2, XDH, ACKR2, FABP6, TBC1D23, TIRAP, NRP2, SEC11A, KIAA0232, SLC18B1, GPT2, DERL2, PTAFR, FTH1, INTS13, S100A9, TP53INP2, FERMT3, TLR4, PRKCD, SOCS3, SLC25A16, ABCA7, SSH3, HK3, NINJ1, TMSB10, P2RY2, GOLGA7, APBB1IP, TENT2, RAB43, MPZL3, RBPMS2, ST6GALNAC4, STAT5A, TANK, ALKBH1, MCFD2, DCK, KDM6B, GGT5, AOAH, MARCKS, MED11, RAB31, ACTR10, ANKFY1, PEF1, SH3BP2, PLEKHM1, HMCN2, ZFP36, GCH1, UQCC5, LIMK2, TFEC, CXCR1, GMIP, PPP2R5A, LIPM, CD300A, IGSF8, CHP1, N4BP2L1, HS6ST1, FXR2, EMILIN2, IL21R, DOK3, BNIP3L, FN1, NFE2L2, GPX1, CD68, PRELID1, PTPN6, MCF2L2, ANKRD49, CASP3, COMT, LGR6, METTL9, SLC2A3, CD44, HTR7, STX3, ARMC12, FXYD5, UBXN6, STK38L, SMAP2, LCN2, POLD4, TMTC4, NFAM1, FAM177A1, GABARAPL2, CTNNA1, SAP30, ENTPD1, PPP2R3C, STXBP2, LONRF3, CIDEC, TG, CDC37L1, KHK, ANXA9, ATG9A, GGA1, B3GNT3, IL18, TMEM229B, VSIG4, SLC38A6, GYS1, UQCRC1, SERTAD3, ALPK3, ALDH2, MTMR3, CDKN1A, SLC39A1, MCL1, HPS1, LDAF1, CDA, ALDOC, ING4, STRA8, POR, TRPC5, DAAM2, SAMD4A, UAP1, DPYD, MAFG, SMUG1, GSK3A, HMOX1, TEX261, TNFRSF1A, IRF2BPL, RBM45, LAMP1, SLC25A29, MGST1, PARM1, PFKFB4, PLOD1, STX11, MEMO1, ABTB3, COX7A2, C5AR2, DBN1, SLC26A8, CYRIB, ARHGAP21, ICAM3, RASD2, FUT7, ARIH2, ITGA9, TNRC18, HDAC5, SMAD1, NUDT7, ABCA9, MGST2, CHIC2, CFI, LURAP1L, HDHD3, ZDHHC7, ADGRG3, SLC40A1, IL2RA, ATP6V0D1, WASF2, MMP9, PTK2B, ACOD1, CYP20A1, PAPSS2, SLC30A4, PPP1R3B, PGAM1, KDM5B, USF1, SRA1, GSR, SEMA4D, PEAK3, SBNO2, KREMEN2, AOC3, HAL, ADSS2, FZD4, IFNAR2, IL6R, MEGF9, STAT2, RAB7A, TLR2, HSPB2, OSGEP, CCDC88B, PPP1R10, THY1, CNN2, DEFB4A, CEP19, RGS10, BLVRA, IL13RA1, ZDHHC3, PPT2, NT5C2, IER3, MICU1, AK3, CHPF2, CADM1, CAMKK1, LRPAP1, S100A11, AP2A2, STK3, CCNL1, STAT5B, TARM1, RGS2, AHCY, TXNL4B, ANXA5, IFRD1, FBXO38, CCRL2, AGTRAP, R3HDM4, DNM2, SNX18, TGM3, DENND10, CSTB, TMEM184C, ELN, BCL2L15, TYROBP, SLC66A1, ARRDC3, SRD5A3, DENND11, SMPDL3A, TBL1X, R3HCC1L, ZYX, TNFAIP6, ZDHHC18, MARCHF8, PLIN3, HMOX2, RAB1A, NADSYN1, RBM47, PPM1N, LYPD6B, SNX10, SGMS1, NDUFB1, AKIRIN2, CD63, SCNM1, LIPE, DYSF, CD48, SLC16A3, TIMP2, VWF, TLN1, WAS, CLEC4A, HSP90AA1, ZFAND3, ENPP2, TAX1BP3, MS4A3, NOD2, SHISA5, SLC8A1, GPHN, RARG, CELSR3, TNIP1, LCP1, PIK3R5, ATP6V1D, RETN, SOAT1, ISCU, CFAP69, PLBD2, ACVR1B, LYPD3, TMEM156, STAT3, SVIL, GK, DLC1, HACD2, AP2A1, TMEM184B, SNX15, PGAP2, TIMM8B, MINDY1, EIF4E3, CPT1A, MAP3K11, CPNE5, FHL3, LRP1, VCAN, GLUL, TNFRSF1B, H2BC5, TPM4, FURIN
Column: Table7.xlsx-turquoise-Unnamed_1
Caption: Click here for additional data file

Paper: PMC8559434 (part 1 of 3)
